Gene lists read by software from the paper's tables and supplementary files (Rummagene). Names were converted to human gene symbols, whatever the organism studied; row order is not kept.

Genes (8): ATP5PF F10 F2 F3 F5 F7 F8 F9
Column: toxics-11-00806.nxml--Generations
Caption: exposed to these insecticides repeatedly for ten generations under laboratory conditions were given at **Table 1**  Laboratory-induced selection of Rhopalosiphum padi for resistance against thiamethoxam, flonicamid, and bifenthrinF0F1F2F3F4F5F6F7F8F9F10

Paper: PMC10610738
